Gene lists read by software from the paper's tables and supplementary files (Rummagene). Names were converted to human gene symbols, whatever the organism studied; row order is not kept.

Genes (12): ALCAM ANPEP CD34 CD44 ITGA5 ITGB1 MCAM NGFR NT5E PECAM1 PTPRC THY1
Column: SCI2012-975871.nxml--Surface_antigen

Paper: PMC3361338
